Paper: PMC4223564
Gene lists read by software from the paper's tables and supplementary files (Rummagene). Names were converted to human gene symbols, whatever the organism studied; row order is not kept.

Column: bcr3692-S1.xls-Sheet1-Well_Position
Caption: (Invitrogen) according to manufacturer’s instructions. The human breast cancer cDNAs TissueScan™ cancer qPCR Arrays (#BCRT**1**)  Additional file 1Clinical data for the TissueFocus™ breast cancer tissue microarray purchased from Origene  Click here for file
Genes (27): ACKR2 ARHGEF15 ATP5PF C12orf57 C2 C3 C4A C5 C6 C7 C9 CENPX DIO2 DIO3 ELSPBP1 F10 F11 F12 F2 F3 F5 F7 F8 F9 MAB21L3 UBA7 USE1
